Paper: PMC4833185
Gene lists read by software from the paper's tables and supplementary files (Rummagene). Names were converted to human gene symbols, whatever the organism studied; row order is not kept.

Column: BJH-172-401-s001.docx-0-Gene_symbol
Caption: Fig S1. Differential gene expression in shared probe sets among Netherlands and Germany high‐WT1 gene sets. The differences in expression levels were significantly correlated among two gene sets (r 2 = 0.81, P < 10−18). Fig S2. Univariate survival analysis of the supervised clustering by candidate lists of probe sets in order to obtain the optimal survival predictor. Fig S3. Antigen Presentation by MHC Class II as the most significant MetaCore pathway deregulated in Netherlands 2‐fold high‐WT1 set (826 probe sets). Those genes with an adjacent color bar showed differed expression in high‐WT1 state, with the height of the bar as the relative decrease (blue) or increase (red) in expression level of the gene. Most key genes showed decreased expression, and hence the entire pathway seems to be downregulated in high‐WT1. Fig S4. MetaCore Shortest Network as defined by the network formed among the S17 gene products and WT1, with not more than one connection. Table SI. Top 100 genes differentially expressed between the highest (Q4) and lowest (Q1) quartiles of WT1 expression level in the Netherlands series, or Netherlands high‐WT1 set. Table SII. Top 100 genes diffentially expressed between the highest (Q4) and lowest (Q1) quartiles of WT1 expression level in the Germany series, or Germany high‐WT1 set. Table SIII. The S17 signature (consisting of 16 unique gene transcripts) which optimally classified the high‐WT1 cluster associated with poor prognosis in Netherlands high‐WT1 state. Table SIV. Univariate analysis of the OS and EFS in the Netherlands AML series using Cox Regression analysis of the basic covariates and cytogenetic and molecular aberrations. Table SV. Univariate analysis of the OS and RFS in Germany AML series using Cox Regression analysis of all potentially implicated variables. Table SVI. Correlation of the individual S17 probe sets to the EFS in the Netherlands series using ROC curve analysis. Those probe‐sets with AUCs (area under the curve) significantly above 0.5 correlate positively with the EFS, while those with AUCs less than 0.5 correlate negatively. Table SVII. Correlation of the gene scores obtained from cumulative gene expression of the n most significant probe‐sets of the S17 to the EFS in the Netherlands series using ROC curve analysis. Both the AUC (area under the curve) and the P‐value did change little after W4. Table SVIII. Multivariate analysis of the OS and EFS in the Netherlands AML series using Cox Regression analysis of those variables which were significant at the level of P < 0.1 in univariate Cox Regression. Table SXI. Multivariate analysis of the OS and RFS in Germany AML series using Cox Regression analysis of the ELN genetic groups and those variables which were significant at the level of P < 0.1 in univariate Cox Regression  Click here for additional data file
Genes (90): MS4A4A MSI2 CD163 HSH2D MMP2 CCR2 HK3 GRB10 QPRT GUCY1A1 RASGRP3 S100A12 BIK CPA3 IRX3 CD1D OBSL1 VCAN IL1RN TMEM176B SERPINA1 CMBL FPR1 LILRB1 RNASE6 KCTD12 ITM2A CX3CR1 FSCN1 CD14 SPRY2 ATP1B1 ZNF711 SOX4 ANGPT1 GCSAML WT1 IGFBP2 RBM47 GATA2 TNFRSF4 SPINK2 LYZ S100A8 MAMDC2 MYCN IRF8 C5AR1 COL4A5 PLBD1 SLC7A7 CCNA1 ERG MS4A7 SPIN4 IGLL1 FGR NCF2 LILRB2 GASK1B LRRC25 MPEG1 RAB31 LILRA2 DPY19L2 GPSM1 SAMHD1 FCN1 LILRA6 MS4A6A CTSW JAG1 S100A9 HLA-DPA1 NME7 GNA15 HLA-DRA CPXM1 MARCKS MLC1 TLR8 KRT18 BEX3 MAFB SMIM24 ANXA5 FGL2 CLEC7A SELENOP ZBTB8A

Column: BJH-172-401-s001.docx-1-Gene_symbol
Genes (94): MAMDC2 GNA15 P2RY13 SAMHD1 FSCN1 ANXA5 ARG1 CMBL BAG3 TFPI SPINK2 ANGPT1 IL1RN VCAN KCTD12 MAFB SCHIP1 LCN2 MMP9 MARCKS MMP8 IGF2R SOX4 GATA2 VNN2 CD96 ITGAM CPA3 C5AR1 RBM47 JAG1 SSBP2 HOXB3 GPSM1 CYTL1 SERPING1 LILRA2 SMIM24 TLR8 MSI2 KIT PDK4 IRX5 WT1 ZNF709 CYBB NCF2 MLLT11 CD163 CCNA1 MPEG1 S100A12 FCAR RAB31 OBSL1 HK3 CEACAM8 CDA FCGR3B COL4A5 TPSAB1 CD99 CD1D FGL2 TPSB2 KRT18 GPR174 CRISP3 IRF8 DEPDC7 CD14 S100A9 SELENOP FPR1 FGR LILRB2 TSC22D1 APOBEC3A FCN1 MYCN YES1 CDKN1C GUCY1A1 LTF ZNF711 G0S2 PLBD1 MMP2 QPCT ZBTB8A MEGF9 ITM2A ATP1B1 SERPINB2

Column: BJH-172-401-s001.docx-2-Gene_Symbol
Genes (14): HDAC4 BLVRA STIMATE PYGB CHIC1 BEX3 TCEAL9 PTP4A3 P2RY2 HAL LTK CD109 HAVCR2 ZC3H12C

Column: BJH-172-401-s001.docx-5-Gene
Genes (15): PTP4A3 HAVCR2 CD109 CHIC1 ZC3H12C BEX3 STIMATE HAL PYGB ADGRG1 P2RY2 LTK BLVRA HDAC4 TCEAL9
